Source: Rummagene, which extracts columns of genes from supplementary tables. Genes are given as human symbols even where the study used another organism, and not in the table's order.

Genes (10): ARHGAP15, FLT1, TANC2, PTPRG, PADI2, GAS7, PLXNC1, HEG1, RAB7B, CEBPA
Column: v1.xml-Table_4-Unnamed_0

Genes (10): RORA, KTI12, RASSF10, FABP1, BICD1, CSRP1, NPNT, CREB5, THRB, LZTS2
Column: v1.xml-Table_5-Unnamed_0; supplementary_bbag645.pdf-42-Unnamed_0

Genes (9): GPNMB, CXCR4, XYLT1, GAS7, MYO1E, FOXP1, NUPR1, PTPRG, FLT1
Column: supplementary_bbag645.pdf-38-Unnamed_0

Genes (9): PTPRG, GAS7, AOPEP, HEG1, RAB7B, NEDD1, ELK4, FBXO28, KLK5
Column: supplementary_bbag645.pdf-39-Unnamed_0

Genes (10): P3H2, TMEM50B, HMGN2, AP2A1, CREB5, NPNT, FABP1, KTI12, ADAM33, KLHL13
Column: supplementary_bbag645.pdf-40-Unnamed_0

Genes (10): ADAM33, MACROH2A2, P3H2, FABP1, CREB5, KTI12, IGFL2, RASSF10, NPNT, BICD1
Column: supplementary_bbag645.pdf-41-Unnamed_0

Genes (10): LZTS2, NPNT, RASSF10, FABP1, IGFL2, TUBB8, KTI12, COQ8A, CREB5, COL27A1
Column: supplementary_bbag645.pdf-43-Unnamed_0

Genes (8): VDAC3, APOE, APOC2, LIPG, LRP1, LPL, CYP27A1, SOAT1
Column: supplementary_bbag645.pdf-44-Unnamed_0

Genes (8): C2, ITGAX, C1QC, CD55, A2M, PLAU, THBD, ITGAM
Column: supplementary_bbag645.pdf-45-Unnamed_0

Genes (8): CASP8, MAPK3, JUN, JAK1, SPP1, MAPK12, IKBKE, MAP3K8
Column: supplementary_bbag645.pdf-46-Unnamed_0

Paper: PMC13794127
